Paper: PMC8199882
Gene lists read by software from the paper's tables and supplementary files (Rummagene). Names were converted to human gene symbols, whatever the organism studied; row order is not kept.

Column: molecules-26-03382.nxml--Target
Caption: antibody–drug conjugate that have been approved for use in cancer treatment are summarized in **Table 2**  Summary of monoclonal antibodies used in the treatment of cancer in the clinicCD20CD38EGFRVEGFVEGFR2HER2
Genes (5): ERBB2 CD38 EGFR KDR VEGFA
